Paper: PMC8594104
Source: Rummagene, which extracts columns of genes from supplementary tables. Genes are given as human symbols even where the study used another organism, and not in the table's order.

Column: 40478_2021_Article_1273.nxml--Up-regulated_genes_in_alive_dead
Caption: First, we stratified SKCM patients in two groups, alive or dead based on a **5**  Angiogenesis-related genes down-regulated in alive x deadANGPT2BMP4CCBE1COL8A1CREB3L1FGF18GREM1HGFJUPNOTCH3NRARPRSPO3TBX1TBX4ZC3H12A
Genes (79): ACHE, ARHGAP8, ARPP21, ARX, BCO1, BTNL8, C20orf203, CA10, CCKBR, CD5L, CDH12, CHGB, CPN2, CST1, DCD, DEFB126, DOK7, DPEP3, DPYSL5, FABP7, FBXO2, FOSB, FOXG1, GAGE1, GBA3, GFAP, HAPLN2, HAVCR1, HPCAL4, IBSP, KCNJ11, KCNQ2, KLHL32, LBP, LGSN, LHFPL4, LMTK1, LRRTM2, LSMEM2, MAGEA9, MAGEB17, MPZ, MYB, MYBPC1, MYOZ2, MYRIP, NAT16, NGFR, NMRK2, NPFFR1, NPPC, NRTN, PAGE1, PASD1, PCSK1N, PMP2, PPY, PRSS56, RCN3, RDH5, RDH8, SLC5A4, SLCO5A1, SLITRK5, SPACA3, SYP, TDRD12, TFAP2B, TNNI3, TRIML2, VCX, VCX3A, VGF, VIT, WFDC1, XKR7, ZNF365, ZNF689, ZNF727

Column: 40478_2021_Article_1273.nxml--Gene_symbol
Genes (15): ANGPT2, BMP4, CCBE1, COL8A1, CREB3L1, FGF18, GREM1, HGF, JUP, NOTCH3, NRARP, RSPO3, TBX1, TBX4, ZC3H12A
